Paper: PMC11071249
Source: Rummagene, which extracts columns of genes from supplementary tables. Genes are given as human symbols even where the study used another organism, and not in the table's order.

Column: 13046_2024_3055_MOESM1_ESM.docx-7-Gene_names
Genes (43): LRCH1, ZC3HAV1, KPNA2, CHTOP, PRPF19, LGALS7B, MBNL3, TUBB3, PRC1, YWHAQ, VSIG10L2, SLU7, SEC31B, TRIM21, SLC25A6, RFC4, C1orf35, POLD1, USP10, RPL27A, DOCK7, DDA1, CPSF3, DDB1, RFC2, WDR33, PTCD1, NCCRP1, OPA1, FARSA, RFC1, RSL1D1, GALNT10, RFC3, ELL, RALY, PARD3, CNN3, CASK, PPHLN1, FIP1L1, RFC5, SNRPA1
